Paper: PMC7673386 (part 1 of 4)
Source: Rummagene, which extracts columns of genes from supplementary tables. Genes are given as human symbols even where the study used another organism, and not in the table's order.

Column: Table_4.xlsx-Supplementary_file_2_rectumdiff-id
Caption: DEGs. The following criteria were used to select DEGs: |log(foldchange)|>2 and P value<0.01 ( **Supplementary file 2**)  Click here for additional data file
Genes (2338): EML5, SPC24, TRMT1, GPR143, NOTCH2NLA, LILRA4, PPP2R3B, KAT2A, FCRLA, LEP, CD209, DPEP2, WNT2, ESPL1, RANGAP1, FBXO32, OGN, IL1RAPL1, CD37, CCDC13, TWNK, TEAD1, CDC42EP3, CYS1, HMGCLL1, CCNYL1, STUM, GSTM3, BCL6, STAB1, DPT, CBX8, NR4A1, ATP2B3, RHOB, MYL9, GUCY1A1, UGT1A10, ACAN, SYPL2, ST8SIA1, EVC, GJC1, MYPN, HS3ST6, PER1, TSHZ3, CCDC9B, DAO, PHOX2A, EBF1, HYDIN, MRC1, IL16, SPEG, NAT10, BCL10, PTPRZ1, RPRM, SPTBN2, TAGAP, SETBP1, SYT11, CD79A, ELMOD1, UTS2B, COL11A1, CD1D, INPP4A, PBXIP1, TAMALIN, MFAP4, MS4A10, BEX1, FMN2, FRMPD4, USP2, CHRNA3, TACC3, SI, PPM1L, SFTPC, KIAA0232, CD28, FCER1A, CAND2, ZC3HAV1L, ASTN1, XPO5, CCR10, GNG11, DUSP1, AHNAK, SAMD10, TENM2, ASCL2, CRISPLD2, TXNIP, HSPB7, FEZ1, ESR1, COL19A1, VIP, CLCNKB, LYPD8, ENPP6, TDP2, KLF3, CXCL12, NEK1, GPLD1, LGALS12, FGFR2, CBX7, TMIGD1, KCNA1, ZFP2, MPZ, MARCHF2, SNAP91, SORCS3, AR, CKAP2, MFAP5, GALNT16, PCDHGA3, NELFCD, TUNAR, LRRN2, BMERB1, POU3F3, RGL1, AKAP19, EIF3B, NXN, HPSE2, EMILIN1, PITX2, MTM1, TOMM34, PPP1R12A, SPON1, MYCT1, LTBP4, MCC, FEM1C, ATP8B4, RNF144B, AKR1B10, SLC2A13, ANKRD44, RETSAT, CTSG, KCNK3, TMEM132B, SAPCD2, GREM2, NTRK3, RORB, UBE2C, NFIC, THSD4, MFSD12, RPN2, PKNOX2, APLN, EID3, PPA1, ACTR5, CBX6, RRS1, DNAJC18, TLN1, ZCCHC12, ADH1B, GUCA2B, FABP2, IGF1, PLAC8, PKHD1L1, PARD3B, ZNF483, METTL1, WDR4, ZFPM2, MS4A7, MATN2, GRIN2A, CX3CR1, GCNT2, GYPE, MSTN, GLI3, NEBL, MRGPRX2, TNXB, PNLIPRP2, ADAT2, PLA2G2C, REV3L, FBLN1, ULK2, CNNM4, SLCO4A1, AOX1, TUBB4A, WDR5, FOXM1, CCDC80, SIGLEC6, RASGEF1C, C16orf89, KAT2B, MEGF9, TRIB3, NCOA1, TTLL6, RASSF8, MICU3, MAL, NUDT11, RHOU, SLC22A17, DHRS9, CAMK4, SYNGR1, CUX2, MOB3B, TMT1A, ABCB11, PKD2, IRF3, MAPK4, COL21A1, MEDAG, ZNF106, PTTG1, BDKRB1, JPH4, PLCD1, SPARCL1, PLEKHM3, CREM, IL11RA, GAB1, CNN1, SLC4A4, AQP8, ZNF536, SLC1A2, NDN, EMCN, GPT, CD14, TG, XKR4, FGF7, CRTAC1, TMEM255A, PLEKHH2, LRRN4CL, ADAMTS1, SCHIP1, ACADL, KLHL35, ZMAT4, RTBDN, DNAJC27, RBPMS2, MYOCD, CHD5, ATCAY, RNF183, EPB41L3, SPHKAP, DIXDC1, POPDC2, TNS2, ANK2, MAFA, SORBS1, NCAM2, INAFM2, PARVA, RHBDF2, TENT5B, YPEL4, HPCAL4, SALL2, VPS4B, AHCYL2, PKP3, ITM2A, C1QTNF9, FAXC, SLC25A25, KIAA1614, TSC22D3, RMDN2, HCN4, NIPAL4, FAM181B, PHF24, MSRB3, NOP2, RAD54L, HSD17B6, LDB3, KIF5C, FOXO1, KLK6, TNFSF8, ANAPC7, NCAPG, ARL14, MROH6, ARC, AKT3, TNFRSF13B, ARHGAP20, GUCA2A, RGS22, MASP1, RIMS3, TP53INP2, DPYD, TBC1D1, RFC3, VAMP2, SERTM2, PLXNA4, RNF180, TCEAL7, NUP85, FGFR1, MYOC, DNASE1L3, AVPR1B, TMEM97, ZNF385B, FRZB, KCNIP1, CACNA1A, RAVER2, SGSM1, SSC5D, CPB1, MAGEH1, CLDN5, GAP43, SCARA5, FNDC9, KCNJ6, UNC5CL, NAT9, SASH1, SLC15A2, OTOP2, TRPC4, MFSD6L, COL14A1, TAF4, FAM135B, CELF4, USP51, KCNJ5, RRP12, ZCCHC24, POLD2, TMEM217, TPH1, PLCL2, CD300LG, PINK1, TRAK2, CHGA, TUBA1A, NGFR, SST, ANO9, TTK, SLC47A1, AFF1, ATF3, OSBPL1A, TMEM59, MT1M, CDO1, ITGA1, CHL1, DMRTA1, SF3B3, ETV4, GALNT15, OSBPL3, LRRN3, FRMD4B, GRIA2, TENT5C, TMEM253, CBLN2, KNOP1, NNAT, FCRL3, TACR2, TRIM59, UNC5C, TMEM74, DES, LRFN5, ADGRB3, CNGA3, AURKA, SLC24A4, KRT222, MIER1, MMP28, CTU2, TMEM100, CORO6, ADCYAP1R1, ARPP21, BTK, ATP1B2, KCNQ5, PROKR1, IRAG2, SUSD5, MEOX2, ANKS1B, LRRC3B, KCNB1, PRICKLE2, PDGFD, CA12, SMYD1, HVCN1, BIN2, SEC14L6, DZIP1, CXCR5, CARD14, IQCM, TESPA1, TNF, AOC3, DNAJB5, PPY, SV2A, MEOX1, DSCAM, TOP1MT, CLEC17A, FRMD3, ECM2, NPR1, BEND5, TLR7, VIPR2, FAM89A, TSPAN11, NPTN, ITGA5, CPNE8, DISP1, CASQ2, TPX2, KCNK2, CYP2B6, ROR2, LCN10, CHRM2, TTLL4, EVI2B, SPX, MAOB, CAVIN2, WNT9A, MYBL2, TUBB6, PDCD2L, ROR1, HECTD2, TINCR, CHST5, PDX1, PDLIM7, CAV1, IL33R, CSE1L, ST3GAL3, PRND, GTF2IRD1, NIBAN3, TENM3, CPED1, KCNA3, LYNX1, DBNDD1, GPR12, WLS, RNASEH2A, TPM2, DLG2, SPPL2A, FER1L6, FAM107B, KLHDC1, SLC25A34, PDZD4, DOK6, POC1A, ATAD3B, RHBDL2, CACNA2D3, FCN1, TRIM9, NPR2, TRPM6, ROPN1, CFAP157, GPER1, PPP1R3C, DOCK2, SGCB, IP6K3, NIBAN1, PRKAR2B, AFF2, CKAP2L, CHRNB4, CLEC4G, CRYBG3, CNTNAP1, ITGA8, EPM2A, EPHA3, TSPAN18, SERPINA9, ENGASE, GRIN2D, LRRC19, PABPC1L, TMEM47, ITPKB, TCEAL3, PDE1C, SLC6A16, MEX3A, PTGS1, CA2, CILP, SYT9, ATG9B, BTC, PERM1, BRAT1, AHRR, CA4, C11orf91, SCD, CDKL1, RPS6KA5, IRAG1, GYPC, HROB, SPAG6, RCAN2, FAM110B, CDC20, RTKN, CEACAM7, ANO5, NTNG1, LDOC1, SMIM14, HTR7, SPINK5, KRTAP13-2, NT5DC3, BMP6, KCNIP3, DKC1, LRAT, IFITM1, SLC10A4, SOCS2, CCDC86, NOB1, CADM2, CASD1, SVIL, HMGA1, ANLN, SGK1, IGSF10, KRT23, TMEM108, CLVS2, RTL5, CHI3L2, PNMA8A, DCLK2, MTUS2, TCF7L1, BCHE, DSC2, DSCC1, NAP1L5, SLC5A6, CMYA5, GALR1, ADCY9, ARID3A, SCGB3A2, TLR5, PCDH9, FAM180B, BORA, NACC2, DISP2, SERTAD4, CPT2, DEMA1, GPM6A, CNR1, KIF20A, BCL2L2, HOXD13, EDN3, PZP, PTGER3, SLC3A2, PID1, SNCB, CHMP1B, SCNN1B, PCDHGA4, DIRAS1, SOCS6, CDK5RAP1, PALLD, ABCB5, STON1, CAMK2D, PCK1, ITPR1, ADH1C, NR3C1, MT1E, GOLM1, PNMA8B, NLRP3, CDH10, ADRA1A, EID1, TMEM35A, SMIM28, FOLR2, EMP1, RGS9, PDK4, PAPPA2, CRY2, FOXD3, VAT1L, LINC02798, ZFHX4, MS4A4E, MORN5, SSPN, STK32B, DUSP26, FOXP2, CDKN3, FGF2, ARHGAP15, VIM, SLC5A7, NFASC, SLC18A3, ASPA, ST6GALNAC1, TRIM40, SLC17A7, CCDC158, CCDC68, MXRA7, CMTM8, MYOT, ADGRL2, STARD8, P2RY10, NPAS4, ACADM, SRSF5, PLPP7, SLCO4C1, GPIHBP1, PRRT1, CRB1, CSRNP1, MGAT4C, GIMAP1, KCNMB2, TCF21, PYCR1, DPYSL5, GABRG2, DIRAS3, SAMD13, WDR62, PTH1R, UGDH, TIAM1, SLC7A6, SHISAL1, SCRG1, CSRP1, IL10RA, SLC51B, CIPC, CLDN23, ATIC, MRGPRF, TSPAN7, GNAO1, WFDC1, VPREB3, PTBP2, LARGE2, MAFF, STIM1, CPEB2, PINLYP, CYP26B1, CD36, MT1G, CYBRD1, PDGFRA, CTSV, TMTC2, CHD3, HIPK4, TOX, TRIM27, CLMP, DHX34, ZNF25, ANKZF1, TLR10, TMOD1, CALD1, GINM1, IER5L, SCD5, SORCS1, KPNA2, ADAMDEC1, PER3, MXD1, MLLT11, LATS2, GUCY1B1, CNIH2, COL4A6, SCN4B, SAMD4A, RNF11, CITED2, GLP2R, HKDC1, TONSL, CRACD, SIGLEC1, DSCAML1, CCN3, TMTC1, MTHFD1L, SPART, ADAMTSL3, RASSF2, SCN3B, TSPAN1, PAMR1, PGCKA1, POLR1B, INKA2, LGR4, RIPOR2, MET, SIAE, CPAMD8, TCEAL5, CAP2, FLT3, ZNF677, ETFDH, C1orf21, MIPOL1, TUBB2A, ZBTB21, CFD, CD163L1, GDPD2, EPHA7, DCAF12L2, HOXD12, DDN, CACNG7, POLR2F, CKS2, DAAM2, NTN1, AXIN2, SYNC, PHLDB2, GSG1L, INSL5, PLAAT5, CC2D2A, ESM1, OMG, KIF23, VIT, PRDM6, PCDHA3, GEM, NLGN3, ST6GALNAC6, TTI1, CTSF, ADTRP, KIFC1, SEMA3E, PDE6A, NIM1K, FOXN3, MAPRE2, P2RY8, NEDD4L, GNG13, PNCK, IL10, SYNE1, SMPDL3A, PTGIS, EPHA4, STX12, HPGDS, PCP4L1, FGFBP2, KIF18B, ANKRD33B, KLF9, NDRG2, NSG2, MYL6, SLC8A1, SMARCD3, ASAP3, HERC1, ERVFRD-1, TFR2, PPP2R3A, LMO3, HMCN2, ACTG2, CNTNAP4, ZZEF1, SH2D7, FRRS1L, C14orf132, RCC1, RIOK3, PCOLCE2, OXTR, S100A11, TCF4, CNGB1, NR5A2, ZNF804A, CDKL2, CDCA3, KCNB2, LMTK3, UHRF1, ASB2, NEXMIF, NXPE3, CDC25B, FAXDC2, DMPK, CHTF18, TRPC6, FCMR, GDNF, EGR3, CMA1, NEK2, ZNF208, NKX2-3, GPM6B, ZBTB16, RHOJ, LRRC4C, TCEAL6, SLC4A10, POU5F1B, SH3BGRL, TRIP13, B3GNT5, MDFI, CLEC9A, CSPG4, APLP1, SPATA33, CCBE1, EPHA6, ZSWIM4, ELOVL4, PAQR4, CPM, SGMS2, ST6GALNAC3, NTSR1, AKAP6, ATP6V1G2, MEF2D, SKIDA1, GCOM1, SMTN, TNR, ACTL6B, OLFM1, ARL4D, KIF2C, ARPIN, NXPE4, MAB21L2, MAGEE2, NEDD9, PTN, LVRN, ABCG2, ENOX1, GSN, HSD17B2, FOSB, ZFR2, ENC1, SSBP2, PYROXD2, CYP46A1, RUVBL1, ARHGEF26, WDR64, ADCY5, GNAI1, CBX4, PLA2G5, CD22, SLMAP, ABCC9, HCFC2, ZBTB47, TTYH2, LRP1B, DENND2A, SYT5, TECTA, WNT2B, TASL, FAM161B, LRRC7, RTL3, ADA2, POU3F4, GSG1, PKMYT1, TEK, KLB, FGL2, SLC26A4, RAB3B, DYNC1I1, TNFSF12, SLC6A6, KLK1, PENK, FTSJ1, UGT1A8, CD200R1, TNN, SH3BGR, CST1, DDX31, CST2, RUNX1T1, DLGAP2, CDH19, FLVCR1, CEMIP, SFRP5, CNTN4, GPR15, CLIP3, SGCA, ZNF667, INSL3, COPZ2, BYSL, TSEN54, PGR, GPX3, CD83, ADAM33, NBEA, CCL28, CAPN10, ADH1A, KLHDC8B, MEF2C, ARHGEF39, ANTXR2, ENTPD5, ANKRD65, PJA2, RBMS3, LRRC55, FYCO1, PRPH2, MAB21L1, COXFA4L3, CASS4, SOCS3, F2RL1, LRIG1, BNC2, LGALS4, CCL23, AFF3, CCNF, C22orf23, MDFIC, FGF1, AJUBA, ARHGEF9, SRL, PLAC9, ZIK1, PADI2, SOX15, PIF1, BMPR1A, RECQL4, SVEP1, CFH, PLN, LY6H, CHST15, GLDN, RGS1, TUB, CPQ, SLC17A8, MRGBP, MTFR1L, BLACAT1, FBLN5, GAPT, MGP, SNPH, HGH1, PRKCB, NPTX1, FAM163A, CWH43, SYNDIG1L, CNNM2, FAM162A, SEZ6L, RCAN1, SLC9A2, ZMYND19, KCNC1, YTHDF1, RELN, CCT3, ABHD3, DLC1, CNTNAP3, SYP, STAR, ZBTB4, AMPD1, SFRP1, RAB23, KHDC4, FHL5, TAGLN3, GATD1, PTGER4, GNG8, GRIN2B, RSPO1, SNTG2, RBM24, ATP8A2, PLOD3, CALN1, CCDC184, TNFRSF17, MBD5, CCNB1, DNAAF9, PTPRT, FOSL2, GNG3, TEX11, PPP2R2B, ENTREP1, GOLGA8N, KITLG, HILPDA, MT1H, DGKB, RGS5, VSTM2A, ELAVL3, IL6R, SGPP1, ARHGEF37, LAMB2, MPPED2, PDGFRL, ARHGEF25, LPP, SNRK, LRRC17, MYOM1, UNC79, MYH11, RNF122, ARNT2, NRG2, GBA3, TRAT1, NAP1L2, CYLD, VGLL3, MCM10, JAZF1, ACADS, FAM110D, FILIP1L, HHLA2, MAPK10, FMO5, PLD5, SAMSN1, SMG9, MS4A2, IQANK1, NACAD, A2M, ACSBG1, KIRREL3, CENPA, FXYD5, SLC2A4, EML1, AMOTL1, FERMT2, SKA3, TESC, EDNRB, SEMA6A, CLU, CLEC2B, LIME1, TPM1, NFKBIA, EPHA5, TRIM65, SULT1B1, FAM216B, PCDH7, GNAZ, KCTD1, EGFL6, RGS18, PAFAH1B3, NOVA1, SLC16A12, CFL2, SLC52A2, EVX2, ATP11A, DPP6, ACSM5, PRDM1, CAPN13, TMEM132A, B3GALT1, VNN1, CHRM4, IGSF5, GPR162, SHE, HIF3A, GPRASP1, PCDHA1, GNA13, PAK3, FBXL22, GPT2, DCN, ARRB1, HAND1, SFTPA1, KCNAB1, ECI2, ITGB3, AQP4, ITIH5, NCAN, PCDH10, CHAT, PRKG1, ENDOD1, SPOCK3, KCNMA1, SLC60A1, PIGN, CCN5, AVPI1, CNKSR2, S100B, FAS, MPEG1, MCIDAS, PDE9A, THBS4, EXOSC5, CPEB1, DSEL, SHMT2, PLSCR4, TCL1A, IL2, MYO5A, NECAB1, UNC5D, PLEKHS1, RPS6KL1, CASQ1, CPEB4, GGTA1, CNNM1, NUDT10, CTNNA3, ADAMTSL1, EPHB6, SSTR3, STON1-GTF2A1L, ABCA6, NEFM, CRIPTO, NTMT1, MS4A12, C1orf210, DTNA, CYSLTR2, GPR142, PDE3A, GPC6, SLC25A23, CR1, BOC, CCL21, RHPN1, THEMIS2, RGS13, TXLNB, SSTR2, UBE2QL1, CA11, SLC8A2, AIF1, CLIP4, RCSD1, FAM117A, TRARG1, NXPH3, SGCG, BRINP3, GNG2, PRKACB, CHODL, SLC6A17, ACKR1, C1QTNF2, ANGPTL7, P2RX7, NLGN1, RIC3, C10orf105, ACAT1, HLF, ADHFE1, DAND5, GSTM2, GRIK1, TUSC3, LYVE1, C3orf80, ZNF676, GFRA1, S1PR1, PDLIM3, POU2F2, MBNL1, ATP6V0D2, SMYD5, ECRG4, FUCA1, GSTM5, RECK, ZNF382, EHD2, SCN4A, ITGA7, SLC24A3, CENPI, MAN1C1, ARK2C, PRUNE2, KCTD12, SLC26A7, MAPT, CCDC152, PPP1R1A, ADRB2, NCKAP1L, DACT3, CDK5R2, KCNIP4, CD160, PPM1H, PRR11, FHL1, HTR3E, FEV, ADAMTSL4, DCLK1, CCNP, PACC1, KIF4A, CORO2B, GAS1, CCL14, SLC9A9, LIX1, FECH, UBE2T, IQGAP3, INA, SLITRK5, IGFBP6, EXTL1, RHEBL1, CCDC69, JAML, MCF2L2, HPGD, EVI2A, PDZRN3, CENPO, NR4A3, GABRD, STMN2, SYNE3, C18orf32, ASB5, LIX1L, ADGRG1, CLIC4, SLC27A6, ANGPTL1, TAT, FANCA, FAM114A1, RBFOX2, FXYD6, ENTPD3, MTURN, IGFL4, UTP4, RGMA, CAD, TMEM25, LILRB5, MBP, ZNF165, RYR3, ZNF331, BDKRB2, KIAA1549, CRYBA2, EFHC2, WWTR1, CBX2, ATP2B4, FAM107A, PYY, TAFA4, SIK1, ATP2B2, SLC22A23, CSRNP3, CPEB3, SOX17, SEPTIN6, PALM, DOCK10, TMEM200B, PLEKHO1, CTNND2, TSPYL5, P2RY12, OTOP3, ZEB1, RNF43, NEK10, BMX, PTPRM, PIANP, TMEM59L, CASR, CCL19, SEMA3G, RABGAP1, ABI3BP, PPP1R12B, PMP22, ELANE, TRPC1, NR0B1, CPA3, GRIA3, DPM2, GLTP, PSAT1, APBB1, CCN1, BCAS1, DMD, TMEFF2, TMEM41A, UNC80, FAM13B, TAS1R1, OMD, PCDHGA2, PDE7B, TSHZ1, DDX56, DPEP1, FNBP1, NEXN, FAM43B, SYT15, OTX1, TMOD2, SLC16A2, DTYMK, HM13, PLCXD3, MTMR9, PBX1, ZDBF2, SULT2B1, ITM2C, DTX3, SMCHD1, RFWD3, TTLL7, CELSR3, NUGGC, TOX2, ORC6, RERGL, POP1, STK32A, CACNA1H, KCNT2, TKT, GPRASP2, HEPACAM2, ADAMTS8, COL6A5, ACADSB, MXI1, VEGFD, SAXO6, TROAP, TLX1, ADARB1, SYNPO, SCN3A, RIMS4, SIGLEC11, GNAQ, SLC30A4, HOXD1, IMPDH1, PYGM, WFIKKN2, OR51E2, UGT2B15, ZYG11B, TGFB1I1, VWA2, TMEM236, PRDM8, EDIL3, POLR3K, FABP6, FDCSP, TRAIP, ADRM1, TFAP4, MAMDC2, RAB30, MPC1, TOR1AIP1, MEF2A, DNER, EXOSC2, ARHGAP28, FMO2, DPYSL3, MELK, BIRC5, KIF5A, GPR26, FCER2, ARHGAP10, CCR7, HTR3A, POLR1C, SNCA, MT1X, FRMD4A, DDR2, RHPN2, TMEM220, UST, NPY2R, RACGAP1, C8orf88, PIK3CG, RAB12, PSD, NRP2, GALNT6, RXRG, PDE4B, STPG4, CA1, SCLY, NAALAD2, CLDN8, SIRT1, HTR2B, SYN2, COX7A1, TGFBR3, AXL, SMIM10L2B, CTF1, CD1C, SACK1H, NKD2, CLIC2, ABCA10, LIFR, GRIK5, CR2, KLF4, KLF8, THEM6, DENND5A, ERICH3, CD34, PRELP, CNTNAP3B, FOXF2, DAPK1, PDZRN4, MS4A6A, STARD9, CLEC3B, EVA1A, TMEM179, C3orf18, MAGI2, ATOSA, BUB1, BEST4, BCL2L1, RNF112, ZNF135, LITAF, TWIST2, MUSK, DMGDH, ABCD2, ZEB2, FAM180A, GCG, TMEM130, GTSE1, CRYAB, KRT24, CA14, DGLUCY, SLC7A14, LIPI, CA7, SUCLG2, RIMKLB, CDCA5, ADCY2, NSUN5, SYT6, TEDC2, GPR146, SEMA3D, CHST8, BAALC, MITF, RND2, GIMAP8, RBPMS, TCF7, ALPI, WFDC2, FABP4, RGS10, INSYN1, NKAPL, PRKG2, EFS, CLCA1, IQCN, CIMIP2C, MARCO, GIMAP6, CCDC178, HAS1, ZNF728, MPP2, CLMN, ANGPTL5, KCNA5, THRB, BMP5, PLCG2, P2RX1, P2RY14, ANPEP, ZNF692, GPR156, LRP8, MCL1, FCRL1, REEP2, ANK3, AKR1C2, ZNF229, SYNPO2, NLGN4X, SV2B, PABPC5, ARHGEF6, UGT2B17, SLITRK3, RPH3A, BMP2, ALDH6A1, CFP, HACD4, VXN, SYNJ2BP, ACTR3B, ST8SIA3, TNS1, SCIMP, SLC25A12, TENT5A, SELENOP, PI16, FZD4, ARHGAP24, ZDHHC22, CACNB2, MS4A1, RAB7B, CCT6A, LONRF2, AK5, PTX3, FAM124A, COLEC12, VSIR, KLC3, DNAAF5, LURAP1, CALM1, CCN2, SLIT3, GRIA4, PUS1, SLC25A4, LAMA1, SERINC1, CDON, ZCWPW2, ATP5F1A, CHP2, GLIPR2, C16orf54, C5AR1, NUAK2, SCGB2A1, ICA1L, SHISA3, GDF6, ASXL3, LEPR, SERTAD2, PLCD4, ATL1, PM20D1, CAVIN1, SLC26A2, FCRL4, INSM1, RSPO2, GFRA3, RGS2, LHFPL1, ZNF671, ARHGAP31, MADCAM1, SH3BP5, SCG2, SMIM43, PRRG3, TNFAIP3, NAP1L3, NKPD1, CALB2, SGCE, KLF6, GPR17, SYT4, CACNA1C, BCL2, GPR22, BAG2, NEIL3, SLC26A3, RUNDC3B, GPAT3, JCHAIN, PBX4, FOXQ1, CSTF1, YPEL5, AHNAK2, PGM5, EBF3, LRRTM2, MAOA, PRMT3, IGSF11, MLXIPL, GLYAT, HBEGF, PCSK2, STAP1, PDE5A, KCTD8, JPH2, EME1, CPXM2, STX11, RTN1, RETNLB, CDCA8, CD96, HSPB2, LSAMP, GRIA1, CHRDL1, MAP1A, PDCD4, TMCC3, STMN4, RASL12, RORA, PHOX2B, BHMT2, MYLK, LRRK2, SLC16A9, UGP2, PDE2A, QKI, NPPC, KIAA0513, SGCD, SPMIP8, RASD2, JMY, FLNC, TLR3, HJURP, SHISA7, RHEX, FAT4, HRK, GPR34, VSIG2, ZNF454, ALK, ARHGAP44, CDH3, CA10, SLC5A8, NKX2-2, WDR77, SNX29, THEMIS, SPINK2, PEG3, TDRD10, PTPN21, SLC18A2, CD79B, LIMA1, FLRT2, KCTD4, PIRT, UGT2A3, BEND4, ZSWIM1, CYP27B1, ACVRL1, MRGPRE, PLK1, METTL24, ARRDC4, PABIR1, KNSTRN, TEF, KCNE2, PUS7, JAM3, PSRC1, CCNB2, LPAR1, SFTPD, CLDN11, GPD1L, TEAD4, KLHL10, CDKN2B, POPDC1, SORBS2, SQOR, XRCC2, GNG7, SRPX, PAPSS2, LRCH2, SECISBP2L, BEX4, HIPK3, ZNF835, ACKR2, CEP85L, VAPA, LGI1, POLR1G, PPP1R14A, MOGAT2, MS4A4A, FOXF1, RDH5, CMTM5, IL1R2, ZNF418, C1QTNF7, DPY19L2, GABARAPL1, GNAL, ADGRL3, SCGN, MCM2, LY9, THSD7A, CDK15, PREB, PLP1, MPDZ, SEZ6, FXYD1, P2RY1, WDR17, KIF1A, PLEKHN1, CDC45, CPNE7, TCEAL2, AHCY, NCAPH, BLOC1S3, NR2C2AP, LARGE1, SCN11A, SOX4, GIMAP7, PBX3, FBXO30, DHRS7C, EXOSC3, HSPB6, NRXN1, HDAC9, STOM, GRIK2, EFEMP1, FILIP1, GFRA2, SEC14L5, RNF125, NKAIN3, SALL4, B3GALT5, PLCL1, SYNM, BLK, CD48, NFATC1, FGF10, DHX37, ATP13A4, KLRB1, CSF1R, CADM3, TOM1L2, ELAVL4, WDR7, SLC30A10, NEGR1, NR4A2, SNAP25, OLFML1, MMP11, C1QTNF3, MARCHF8, KATNAL1, SLC39A10, LDLRAD2, E2F1, TTC28, NCS1, MAMLD1, JAKMIP3, EIF4E3, UCN3, TRAF2, CEP55, NRG3, MEN1, DCC, FASTKD4, THBS1, AURKB, CTSS, AICDA, PLPP3, CNTN2, KANK2, RNASE1, GPR119, GNPTAB, TRANK1, MT1F, SCN7A, CCDC169, OLFM3, ATP8B1, TMEM151B, ZER1, ADD2, ITGAD, EXO1, CCDC181, MT2A, CCDC136, ARFGAP1, KY, JAKMIP2, CACNA2D1, AMPH, RBP7, NBEAL1, KHDRBS2, SOX11, LYST, MN1, SDK1, RALYL, AGTR1, AKAP12, MACC1, NAIP, FAM13C, LOXL4, CGREF1, CYRIA, NWD2, KLHL33, UBE2S, GARS1, HAND2, WDR74, NPAS3, ESR2, ABCC8, CD27, IL6ST, AUNIP, NKX3-2, ATRNL1, ATP1A2, DENND2B, RASGRP4, SLC8A3, HIGD1A, F13A1, TLL1, RNF152, MEIS1, CYSLTR1, RBM20, MRPL17, ABCA8, CRHBP, ZNF626, PREX2, WSCD1, PMP2, CCDC137, SYT10, B4GALNT1, RPL10L, CCDC27, PTPRN, HAPLN1, B3GNT7, NRAP, DDX39A, NEFL, NPFFR1, CD300LB, MIER3, PLCE1, GPR88, PTP4A1, OSR1, LDHD, FLNA, SIPA1L2, SCN9A, TFAP2B, SCG3, KLHL5, EPHX4, LY6G6F-LY6G6D, PRIMA1, SPIB, RAP1A, P3H2, ZNF385D, KRT80, PDE1A, TRMU, TCIM, GIMAP5, PKD1L2, LMOD1, PACSIN1, CNTN1, PLIN1, PPP3CB, C2CD4A, NOP16, CD19, LGALS2, SLC35F1, CDC25C, E2F7, RRP9, TAGLN, TICRR, RNF138, VCL, EPB41L4A, FCRL2, RERG, RRM2, GPR183, SHROOM4, MBOAT4, PLIN4, FLI1, FIGN, RAB27A, LGI4, EMILIN3, C3orf70, SCN2B, MAP3K3, PIK3C2G, CALY, COL25A1, TACR1, PDRG1, SOX5, PRKN, HERPUD1, LSP1, ATP1A3, ATP8B2, F8, KIT, SIDT2, SCUBE2, LGALS9C, RBBP8NL, KIAA0408, JCAD, DPF3, EVPL, EZH2, CEP72, SLITRK4, NGB, SPINDOC, CIMAP1C, MAP1B, RSPO3, KLHL4, HDAC4, SHC4, ACACB, CD177, CAMK2G, RETREG1, FAM228A, ENTR1, PEBP4, SLC28A2, TMEM72, IKZF1, GALNT17, SDCBP2, ILK, AMER2, CDT1, VSTM4, INHBA, FBXL7, RAE1, RASGRP2, NDRG4, CNRIP1, KCNMB1, CASP2, BACH2, AARD, CLDN1, MTMR10, MAP6, SFTPA2, REP15, TAPT1, STAC, PTGDR2, MYADM, MCM7, BMP3, VPS13D, IGSF23, GPR171, KRT1, CNR2, SCARA3, ZNF154, SLIT2, SOBP, FBXL5, NFIL3, SEMA6D, CNTN3, HNF1A, DIP2C, SIM2, MEIS2, ASPG, DST, PRPH, RAB3C, TNNT3, SULT1A2, SLITRK2, CD302, NME1, RNF150, PPARGC1B, C17orf107, ZDHHC15, LUZP2, LCN6, CCNA2, NFE2L3, CHGB, C11orf86, CLCA4, TIPARP, ZNF831, KLF10, GRIK3, CYTIP, NHSL2, SRGN, JPH3, GCSAML, HEPACAM, TCP11L1, SCP2, RBFOX3, CCNA1, HSPA2, PKIB, CEND1, SIGLEC8, TIPE3, PRNP, JAM2, ACTA2, DOCK3, DMXL1, ARMCX1, KCNN3, TSLP, SRI, APCDD1L, OLFML2A, BTG2, IL5RA, CCNO, SH2B3, PLPP1, MYT1L, LY86, ARHGAP36, WIPF1, FUT1, DNAJB4, DUSP5, ZNF471, HHIP, RAB9B, INPP5A, C7, NR3C2, RGS4, BOP1, NCAM1, STAB2, MMRN1, PPP1R16B, GHR, ANKRD53, DBF4B, ZSWIM6, PDE4D, CLEC10A, PNMA1, STOX2, ANGPT1, RIMKLA, CD4, CAMK2A, ADRB3, LIMS2, NOS1, TAFA2, CP, HSPB8, CAMK2B, MMP7, PTCHD1, STYK1, FCGR2B, STRA6, ANKRD35, P2RX2, DDX11, NRSN1, BICDL1, ANKRD7, NEFH, UCHL1, PHLPP2, MEGF10, TESK2, PRKCE, PIK3CD, ABCA9, EYA2
